Paper: PMC3936255
Source: Rummagene, which extracts columns of genes from supplementary tables. Genes are given as human symbols even where the study used another organism, and not in the table's order.

Column: v1.xml-Table_1-Gene_s
Genes (15): APOA5, PCSK9, CD36, APOB, HMGCR, BAZ1B, MMP3, WWOX, CELSR2, ADAM17, MLXIPL, PHACTR1, SH2B3, GCKR, LCAT

Column: v1.xml-Table_2-Gene_s
Genes (12): DUSP29, LIPE, MTCH2, NEGR1, CDH12, ADAM17, LPP, CLOCK, WDTC1, APOA2, TMEM18, FBN2
